Paper: PMC9551196
Gene lists read by software from the paper's tables and supplementary files (Rummagene). Names were converted to human gene symbols, whatever the organism studied; row order is not kept.

Column: fmed-09-881788.nxml--Unnamed_5
Caption: exo-miRNAs and hotspot genes were arranged in descending order according to NCGSM-TF and INDEGREE (**Table 1**)  Important miRNAs and hotspot genes screened based on miRNA-target network (top 26)PTENQKIZNF148KMT2CMETSMAD4CCND1PTPRDPTPRGSOX5ACSL4TSHZ1RAC1WNK1MAPK1CCNA2ESR1IGF1PTP4A1TGFBR2ZEB2ZNF217MYCNCDKN1ACDK6MCL1
Genes (26): RAC1, ZNF217, CDKN1A, CCND1, ZNF148, MAPK1, SMAD4, PTEN, ZEB2, TGFBR2, WNK1, MCL1, MYCN, PTPRD, PTP4A1, CDK6, IGF1, ACSL4, PTPRG, ESR1, MET, CCNA2, KMT2C, SOX5, TSHZ1, QKI

Column: Table_3.XLSX-miRNA_single-line_network-Unnamed_14
Caption: targeted 186 genes associated with CRC (a single exo-miRNA regulated each gene) (Figure 4D; **Supplementary Table 3**)  Single-line regulated genes and CRC-related score  Click here for additional data file
Genes (43): GREM1, FZD8, PTPN11, COX5A, MTHFR, MSH6, E2F1, MYB, DACT1, SLC2A1, TGFB2, IGF1R, UVRAG, SMAD7, WNT2B, FZD5, ERBB2, EPHB2, BCL2L1, JUP, NFKB1, LRP6, ACTR3, BRCA2, NFE2L2, TGFB3, KRAS, SOX2, CD82, IGFBP2, LEF1, PIK3CA, BUB1, GNAS, PIK3R2, GSK3B, CASP9, MAP2K5, MMP2, LLGL1, TTK, MAPK3, CDK1

Column: Table_3.XLSX-miRNA_single-line_network-Unnamed_15
Genes (27): TIMP2, ACTG1, MT-CYB, FASN, ATF3, CDH1, HSPA4, TWIST1, EPHA3, PIK3R3, SDHB, SFRP2, PROM1, MAP2K1, FN1, TGFA, EGFR, KLF6, TRIM28, SH3KBP1, TNS1, PTPN13, FOS, PHF7, BMP6, H2AX, FGFR1

Column: Table_3.XLSX-miRNA_single-line_network-Unnamed_16
Genes (20): ZEB1, CYP24A1, AURKA, CCNE1, PTK2, BRCA1, ACVR1B, BMPR1A, SYNE1, ANXA2, SEPTIN9, GAPDH, PFKFB3, BBC3, TGFBR1, SST, HNF4A, TUBB2A, WNT3, TOP1

Column: Table_3.XLSX-miRNA_single-line_network-Unnamed_17
Genes (15): FBXW7, ACVR2A, PLAU, TMSB4X, AHR, ICOSLG, RASSF2, TLR2, SMARCA4, CASP2, LGR5, SELE, CCNB1, SERPINE1, ERBB3

Column: Table_3.XLSX-miRNA_single-line_network-Unnamed_18
Genes (12): IL6R, COL3A1, MTA1, ARRB1, FOXO3, FAT4, PHLPP2, P2RX7, ZFP36L1, CXCR4, ABCG2, MBD4

Column: Table_3.XLSX-miRNA_single-line_network-Unnamed_19
Genes (11): SPARC, RALA, FZD10, EPM2AIP1, LIFR, CXCL8, LGALS1, CD46, SHKBP1, E2F4, MKI67

Column: Table_3.XLSX-miRNA_single-line_network-Unnamed_20
Genes (9): MAP2K4, AKT3, ENTR1, SAT1, STAT1, UHRF2, CYP1B1, FGF2, IRS1

Column: Table_3.XLSX-miRNA_single-line_network-Unnamed_21
Genes (9): PTGES2, PTTG1, IFI27, MAPK10, AGBL5, PIK3CD, SOS1, PDGFRA, RHEB

Column: Table_3.XLSX-miRNA_single-line_network-Unnamed_22
Genes (9): CBFA2T3, DEAF1, CLCA2, TFDP1, LRP5, ACER3, MANBAL, UMPS, CD4

Column: Table_3.XLSX-miRNA_single-line_network-Unnamed_23
Genes (8): SKP2, CDKN3, ITGA5, FUT4, DNAJC27, ANXA1, NOG, CHL1

Column: Table_3.XLSX-miRNA_single-line_network-Unnamed_24
Genes (5): PALLD, BSG, CEP76, CD80, NTS

Column: Table_3.XLSX-miRNA_single-line_network-Unnamed_25
Genes (6): FADD, ALDOA, ITGA6, SLC12A5, MAP2, LAMC1

Column: Table_3.XLSX-Colorectal_cancer_related_score-Symbol; Table_3.XLSX-Gene_expression-COAD_READ_vs_Normal
Genes (185): IGFBP2, SDHD, DEAF1, TTK, DNAJC27, AKT3, FZD8, LAMC1, TGFB2, DACT1, SEPTIN9, SAT1, PTPN11, VIM, ITGA5, H2AX, HSPA4, IL6R, TWIST1, LRP5, NTS, SMARCA4, CD4, TGFA, BMP6, KLF6, ARRB1, ENTR1, EPM2AIP1, SKP2, PLAU, NOG, ANXA2, ACTG1, TGFBR1, IRS1, PHLPP2, NID1, MAPK3, BBC3, E2F1, TFDP1, LIFR, CLCA2, LGR5, CBFA2T3, TOP1, SLC2A1, SNAI2, PTPN13, FN1, ICOSLG, CXCL8, SPARC, FADD, STAT1, FUT4, TUBB2A, ACTR3, PTK2, UHRF2, RHEB, TIMP2, CASP9, GAPDH, UVRAG, MAP2K1, SELE, RALA, BMPR1A, CHL1, CCNB1, ACVR1B, FGF2, CXCR4, BRCA1, CYP1B1, PHF7, MAP2, FAT4, E2F4, MANBAL, RAD54L, MT-CYB, SERPINE1, SOX9, CD80, PTTG1, AHR, BUB1, PIK3CD, FBXW7, MBD4, CD46, FOXO3, MYB, BRCA2, WNT2B, LGALS1, PTGES2, LEF1, TGFB3, SOS1, SLC12A5, ANXA1, P2RX7, ABCG2, JUP, SMAD7, CYP24A1, MTHFR, CDKN3, TMSB4X, ATF3, CDK1, HAT1, CASP2, EPHA3, MTA1, ALDOA, TRIM28, CDC20, MAPK10, ORMDL1, TLR2, EPHB2, NFKB1, CCNE1, CDH1, WNT3, LRP6, PIK3R2, PFKFB3, FASN, PALLD, KRAS, SST, BCL2L1, GSK3B, ERBB3, AGBL5, IFI27, FOS, SH3KBP1, HNF4A, FZD10, SOX2, COL3A1, ERBB2, LLGL1, SFRP2, CAT, ACVR2A, MMP2, MSH6, PROM1, SDHB, ACER3, RASSF2, ZEB1, EGFR, PIK3CA, BSG, MAP2K4, GNAS, ITGA6, FGFR1, MKI67, PIK3R3, COX5A, FZD5, PDGFRA, ZFP36L1, CEP76, SYNE1, NFE2L2, CD82, CHUK, UMPS, IGF1R, TNS1, MAP2K5, AURKA, SHKBP1, GREM1

Column: Table_2.XLSX-Hotspot_gene_network-Unnamed_14
Caption: 173 genes associated with CRC (at least two exo-miRNAs regulated each gene) (Figure 4C; **Supplementary Table 2**)  Hotspot gene network and CRC-related scores  Click here for additional data file
Genes (42): SEC23B, ZNF148, ADAMTSL3, ADAM19, RHOA, FBXO11, TCF7L2, CDKN1A, ACSL4, NACC1, CTNNB1, TSLIG3A, DNMT3A, HPRT1, TP53, MYC, PTGS2, RAC1, BUB3, CXCL12, CTNND1, BCL2L11, CCND1, SURF4, MAPK1, CCNA2, PTPN12, ACTB, MAPRE1, TIAM1, MET, AKT1, EP300, CASP3, HSPA8, ABCA1, TSHZ1, CHSY1, BMI1, CDKN1B, KMT2C, PTEN

Column: Table_2.XLSX-Hotspot_gene_network-Unnamed_15
Caption: 173 genes associated with CRC (at least two exo-miRNAs regulated each gene) (Figure 4C; **Supplementary Table 2**)  Hotspot gene network and CRC-related scores  Click here for additional data file
Genes (36): CTNND1, STAT3, GADD45A, CDKN1B, ARID1A, EDN1, KMT2C, TJP1, RAC1, BMPR2, PTPRD, CBL, ELAVL1, HIF1A, CCNA2, PRKAR1A, HMGA1, CDC42, CCND1, CDKN1A, ALCAM, PKM, IGFBP3, THBS1, SOX5, TSHZ1, KLF4, KDR, MAPK1, DLC1, EPHA7, FAS, BCL2, SNAI1, BCL2L11, ACSL4

Column: Table_2.XLSX-Hotspot_gene_network-Unnamed_16
Caption: 173 genes associated with CRC (at least two exo-miRNAs regulated each gene) (Figure 4C; **Supplementary Table 2**)  Hotspot gene network and CRC-related scores  Click here for additional data file
Genes (31): DMD, CHEK1, RAC1, CTNNB1, CDK6, CDK4, SOX5, BECN1, KLF4, CREB1, PARP1, DLC1, ATG5, BCL2, CCNA2, XIAP, IDH1, ACTB, NACC1, KDM6A, CCND2, HMGB1, EIF4E, FBXO11, BCL2L11, TSHZ1, CXCL12, ELAVL1, LOX, CDKN1A, MCL1

Column: Table_2.XLSX-Hotspot_gene_network-Unnamed_17
Caption: 173 genes associated with CRC (at least two exo-miRNAs regulated each gene) (Figure 4C; **Supplementary Table 2**)  Hotspot gene network and CRC-related scores  Click here for additional data file
Genes (28): PHLPP1, CCND2, SOX5, BECN1, DLC1, MAP2K3, JAK1, NCAM1, HIF1A, FAS, ADAM19, CTNND1, CREB1, DNMT1, CDK6, PAX3, RPS6KB1, CASP3, RUNX1T1, FOXG1, CDC42, CDK4, DMD, ETS1, AKT1, TSLIG3A, MCL1, WNK1

Column: Table_2.XLSX-Hotspot_gene_network-Unnamed_18
Caption: 173 genes associated with CRC (at least two exo-miRNAs regulated each gene) (Figure 4C; **Supplementary Table 2**)  Hotspot gene network and CRC-related scores  Click here for additional data file
Genes (22): EIF5A2, ATG5, BMI1, EDN1, ICAM1, PMAIP1, MAPK1, CTNND1, E2F3, PTPRD, KDM6A, HSP90AA1, FOXG1, PRDM10, EP300, FZD7, FSTL5, RUNX1T1, MYCN, CDK6, FZD3, CDKN1A

Column: Table_2.XLSX-Hotspot_gene_network-Unnamed_19
Caption: 173 genes associated with CRC (at least two exo-miRNAs regulated each gene) (Figure 4C; **Supplementary Table 2**)  Hotspot gene network and CRC-related scores  Click here for additional data file
Genes (22): HIF1A, PTPRD, RAD23B, HMGA1, PMAIP1, CREB1, LASP1, PDGFRB, FZD3, MAPK8, EREG, FZD7, BCL2L11, CDKN1B, KIF5B, IDH1, PTPRG, HMGB1, CASP3, SP1, HSP90B1, E2F3

Column: Table_2.XLSX-Hotspot_gene_network-Unnamed_20
Caption: 173 genes associated with CRC (at least two exo-miRNAs regulated each gene) (Figure 4C; **Supplementary Table 2**)  Hotspot gene network and CRC-related scores  Click here for additional data file
Genes (19): MDM2, KDM6A, ITGAV, CHSY1, RPS6KB1, TCF7L2, ESR1, DNMT3A, EIF4E, BMPR2, HDAC9, NRAS, FOXG1, BUB3, MAP3K5, KMT2C, HIF1A, IGF1, PTGS2

Column: Table_2.XLSX-Hotspot_gene_network-Unnamed_21
Caption: 173 genes associated with CRC (at least two exo-miRNAs regulated each gene) (Figure 4C; **Supplementary Table 2**)  Hotspot gene network and CRC-related scores  Click here for additional data file
Genes (18): PTEN, KIF5B, FOSL1, PTPRD, MAPK14, NACC1, MCL1, PRKAR2A, MET, CCNA2, HSP90B1, CTNNB1, IGF2BP3, SMAD6, FOXG1, KLF4, RARB, ZNF148

Column: Table_2.XLSX-Hotspot_gene_network-Unnamed_22
Caption: 173 genes associated with CRC (at least two exo-miRNAs regulated each gene) (Figure 4C; **Supplementary Table 2**)  Hotspot gene network and CRC-related scores  Click here for additional data file
Genes (17): NRP1, MET, MYCN, FZD3, KLF4, PHLPP1, PTPRJ, SFRP1, MTDH, PAK6, MAPRE1, CXCL12, ITGAV, MT-CO1, CCND1, QKI, FSTL5

Column: Table_2.XLSX-Hotspot_gene_network-Unnamed_23
Caption: 173 genes associated with CRC (at least two exo-miRNAs regulated each gene) (Figure 4C; **Supplementary Table 2**)  Hotspot gene network and CRC-related scores  Click here for additional data file
Genes (17): PPARA, MCL1, PPARG, MYC, E2F3, CCND2, TP53, QKI, FZD6, HDAC9, KIT, SMAD4, MDM2, PMAIP1, MET, PPP2R1B, PAX3

Column: Table_2.XLSX-Hotspot_gene_network-Unnamed_24
Caption: 173 genes associated with CRC (at least two exo-miRNAs regulated each gene) (Figure 4C; **Supplementary Table 2**)  Hotspot gene network and CRC-related scores  Click here for additional data file
Genes (17): EIF5A2, MAPK1, NR5A2, VTI1A, MT-CO1, MYCN, RAC1, PTEN, MYC, CHEK1, PTP4A1, PTPRG, HSP90AA1, GADD45A, PRKAR2A, SPP1, PRKACB

Column: Table_2.XLSX-Hotspot_gene_network-Unnamed_25
Caption: 173 genes associated with CRC (at least two exo-miRNAs regulated each gene) (Figure 4C; **Supplementary Table 2**)  Hotspot gene network and CRC-related scores  Click here for additional data file
Genes (17): HPRT1, YES1, NRP1, SETD2, JAK1, QKI, NACC1, RARB, PTEN, NOTCH1, SIRT1, NRAS, DNMT1, MYCN, ERBB4, XIAP, RHOA

Column: Table_2.XLSX-Hotspot_gene_network-Unnamed_26
Caption: 173 genes associated with CRC (at least two exo-miRNAs regulated each gene) (Figure 4C; **Supplementary Table 2**)  Hotspot gene network and CRC-related scores  Click here for additional data file
Genes (15): NOTCH1, RUNX3, ERBB4, PAX3, ESR1, SOX5, RAF1, HSPA8, PDGFRB, PTEN, YES1, KMT2C, SP1, SFRP1, PTP4A1

Column: Table_2.XLSX-Hotspot_gene_network-Unnamed_27
Caption: 173 genes associated with CRC (at least two exo-miRNAs regulated each gene) (Figure 4C; **Supplementary Table 2**)  Hotspot gene network and CRC-related scores  Click here for additional data file
Genes (16): TCF4, LOX, PIK3R1, ZNF148, PRKAR1A, VEGFA, RPS6KB1, ZNF217, PTP4A1, EREG, SPP1, THBS1, SMAD4, ZFP36L2, IGF1, ETS1

Column: Table_2.XLSX-Hotspot_gene_network-Unnamed_28
Caption: 173 genes associated with CRC (at least two exo-miRNAs regulated each gene) (Figure 4C; **Supplementary Table 2**)  Hotspot gene network and CRC-related scores  Click here for additional data file
Genes (12): RRM2, IL15, PTEN, TIMP3, ESR1, QKI, SNAI1, ZNF217, ICAM1, PRDM10, TGFBR2, MAP3K5

Column: Table_2.XLSX-Hotspot_gene_network-Unnamed_29
Caption: 173 genes associated with CRC (at least two exo-miRNAs regulated each gene) (Figure 4C; **Supplementary Table 2**)  Hotspot gene network and CRC-related scores  Click here for additional data file
Genes (11): SURF4, FAS, RAC1, PTGER4, ZFP36L2, PRKACB, ZNF148, MAPK8, IRF1, SETD2, KDR

Column: Table_2.XLSX-Hotspot_gene_network-Unnamed_30
Caption: 173 genes associated with CRC (at least two exo-miRNAs regulated each gene) (Figure 4C; **Supplementary Table 2**)  Hotspot gene network and CRC-related scores  Click here for additional data file
Genes (8): RHOA, SIRT1, FZD6, KMT2C, MTDH, PTEN, PTPRD, KIT

Column: Table_2.XLSX-Hotspot_gene_network-Unnamed_31
Caption: 173 genes associated with CRC (at least two exo-miRNAs regulated each gene) (Figure 4C; **Supplementary Table 2**)  Hotspot gene network and CRC-related scores  Click here for additional data file
Genes (8): MDM2, NCAM1, SOCS1, PTGER4, PTPRJ, HPRT1, SMAD4, MET

Column: Table_2.XLSX-Hotspot_gene_network-Unnamed_32
Caption: 173 genes associated with CRC (at least two exo-miRNAs regulated each gene) (Figure 4C; **Supplementary Table 2**)  Hotspot gene network and CRC-related scores  Click here for additional data file
Genes (8): RAF1, PIK3R1, NEUROG1, TIAM1, NF1, SMAD6, IGF1, SP1

Column: Table_2.XLSX-Hotspot_gene_network-Unnamed_33
Caption: 173 genes associated with CRC (at least two exo-miRNAs regulated each gene) (Figure 4C; **Supplementary Table 2**)  Hotspot gene network and CRC-related scores  Click here for additional data file
Genes (8): USP28, IGFBP3, PTEN, SRSF6, RB1, NOTCH1, ZNF148, NRP1

Column: Table_2.XLSX-Hotspot_gene_network-Unnamed_34
Caption: 173 genes associated with CRC (at least two exo-miRNAs regulated each gene) (Figure 4C; **Supplementary Table 2**)  Hotspot gene network and CRC-related scores  Click here for additional data file
Genes (7): PAK6, QKI, VEGFA, KIT, NR5A2, TGFBR2, ZEB2

Column: Table_2.XLSX-Hotspot_gene_network-Unnamed_35
Caption: 173 genes associated with CRC (at least two exo-miRNAs regulated each gene) (Figure 4C; **Supplementary Table 2**)  Hotspot gene network and CRC-related scores  Click here for additional data file
Genes (7): PHF12, RB1, PPP2R1B, ZNF148, MAP2K3, PARP1, TJP1

Column: Table_2.XLSX-Hotspot_gene_network-Unnamed_36
Caption: 173 genes associated with CRC (at least two exo-miRNAs regulated each gene) (Figure 4C; **Supplementary Table 2**)  Hotspot gene network and CRC-related scores  Click here for additional data file
Genes (5): PPARG, RHOA, MAPK1, WNK1, PTP4A1

Column: Table_2.XLSX-Hotspot_gene_network-Unnamed_37
Caption: 173 genes associated with CRC (at least two exo-miRNAs regulated each gene) (Figure 4C; **Supplementary Table 2**)  Hotspot gene network and CRC-related scores  Click here for additional data file
Genes (5): RAD23B, PRKAA1, TIAM1, XIAP, MAPK14

Column: Table_2.XLSX-Hotspot_gene_network-Unnamed_39
Caption: 173 genes associated with CRC (at least two exo-miRNAs regulated each gene) (Figure 4C; **Supplementary Table 2**)  Hotspot gene network and CRC-related scores  Click here for additional data file
Genes (5): NF1, USP28, SNAI1, PTPRG, PTP4A1

Column: Table_2.XLSX-Hotspot_gene_network-Unnamed_40
Caption: 173 genes associated with CRC (at least two exo-miRNAs regulated each gene) (Figure 4C; **Supplementary Table 2**)  Hotspot gene network and CRC-related scores  Click here for additional data file
Genes (5): PTPRG, PAK6, QKI, SOCS1, ZEB2

Column: Table_2.XLSX-Colorectal_cancer_related_score-Symbol; Table_2.XLSX-Gene_expression-COAD_READ_vs_Normal
Caption: 173 genes associated with CRC (at least two exo-miRNAs regulated each gene) (Figure 4C; **Supplementary Table 2**)  Hotspot gene network and CRC-related scores  Click here for additional data file
Genes (173): KIF5B, PTGS2, KIT, PRKAA1, PAX3, NCAM1, SURF4, RUNX1T1, BCL2, IGF1, FZD7, PRKAR2A, FZD3, SFRP1, FOXG1, CDK6, ADAMTSL3, PTPRD, WNK1, PIK3R1, MAPK14, TSLIG3A, KLF4, TP53, FOSL1, ALCAM, IRF1, RAD23B, ABCA1, MAPK1, EDN1, ESR1, CDK4, FBXO11, BUB3, ETS1, AKT1, PPARA, NR5A2, EP300, SEC23B, CDC42, IL15, HSP90AA1, NOTCH1, LOX, QKI, SNAI1, SMAD6, SETD2, BCL2L11, RARB, SOX5, RAC1, BMI1, DLC1, CCND2, ZEB2, BMPR2, NACC1, E2F3, CCND1, RUNX3, DNMT1, CXCL12, TCF4, PTP4A1, LASP1, ZFP36L2, RAF1, BECN1, MT-CO1, MET, PTPN12, IGFBP3, FSTL5, PPARG, FAS, PRDM10, ARID1A, EREG, VEGFA, KDR, RPS6KB1, MAP2K3, CBL, EIF5A2, PAK6, IDH1, PTPRG, HDAC9, RB1, CTNND1, PHLPP1, NF1, CASP3, TIAM1, NEUROG1, RRM2, STAT3, SIRT1, VTI1A, PHF12, ADAM19, RHOA, MYC, PRKAR1A, KDM6A, SPP1, MAPRE1, HMGB1, HMGA1, DMD, TIMP3, HSP90B1, CDKN1A, PTGER4, ZNF217, KMT2C, TJP1, IGF2BP3, XIAP, USP28, YES1, SMAD4, MAPK8, CTNNB1, EIF4E, NRAS, CHEK1, TSHZ1, ITGAV, HPRT1, PMAIP1, SP1, MCL1, MDM2, MAP3K5, ZNF148, CDKN1B, PTPRJ, CHSY1, DNMT3A, TGFBR2, PKM, ICAM1, PTEN, CREB1, FZD6, TCF7L2, HIF1A, ELAVL1, TNFRSF10B, ACSL4, TSC1, MYCN, THBS1, SOCS1, PDGFRB, PRKACB, HSPA8, PPP2R1B, SRSF6, ERBB4, MTDH, EPHA7, ATG5, NRP1, GADD45A, PARP1, JAK1, CCNA2, ACTB

Column: Table_6.XLSX-Sheet1-mRNA
Caption: the potential ceRNA regulation of stage-associated exo-miRNAs, the ceRNA network was constructed (Figure 10A; **Supplementary Table 6**)  ceRNA  Click here for additional data file
Genes (57): E2F4, LRP5, MAP2K1, CDKN3, FADD, BRCA1, PIK3R1, ALDOA, SERPINE1, NTS, RAD54L, ITGA9, EGFR, TGFA, SYNE1, HDAC2, BRCA2, MSH6, DNAJC27, TSHZ1, CXCL12, FGF2, IL6R, BSG, ERBB3, AGBL5, CDC20, CXCL8, KDM6A, TLR2, ARRB1, ORMDL1, FSTL5, LAMC1, CHUK, FUT4, EPCAM, LGALS1, STAT1, PLAU, FOSL1, CD80, MAP2, AKT3, CXCR4, BMP6, PTPN12, CTBP1, ACER3, SOS1, UMPS, SDHD, MTHFR, PTPN11, ICOSLG, TOP1, CDH2
